Paper: PMC6933343
Source: Rummagene, which extracts columns of genes from supplementary tables. Genes are given as human symbols even where the study used another organism, and not in the table's order.

Column: JCMM-24-1010-s006.xlsx-Sheet1-Test_Result_Variable_s
Caption: by generating ROC curves. The AUC values of these genes were given in Table **S1**  Click here for additional data file
Genes (20): ADGRD1, PPP2R2B, FGF5, VEGFD, LBP, DUOX2, CADM3, ITGA10, CLEC3B, MMP13, KRT75, CA9, PLA2G2A, SCARA5, KIF26B, WNT7B, COL10A1, TENM2, LRRC15, COL11A1
